Gene lists read by software from the paper's tables and supplementary files (Rummagene). Names were converted to human gene symbols, whatever the organism studied; row order is not kept.

Genes (240): ABCC1, ACO1, ACSF2, ACSL3, ACSL4, ACVR1B, AGPAT3, AIFM2, AKR1C1, AKR1C2, AKR1C3, ALB, ALOX12, ALOX12B, ALOX15, ALOX15B, ALOX5, ALOXE3, ANGPTL7, ANO6, ARRDC3, ASNS, ATF3, ATF4, ATG13, ATG16L1, ATG3, ATG4D, ATG5, ATG7, ATM, ATP5MC3, ATP6V1G2, AURKA, BACH1, BAP1, BECN1, BID, BMAL1, BNIP3, BRD4, CA9, CAPG, CARS1, CAV1, CBS, CD44, CDKN1A, CDKN2A, CDO1, CEBPG, CHAC1, CHMP5, CHMP6, CISD1, CISD2, CS, CXCL2, CYBB, DDIT3, DDIT4, DNAJB6, DPP4, DRD4, DRD5, DUOX1, DUOX2, DUSP1, EGFR, EGLN2, EIF2AK4, EIF2S1, ELAVL1, EMC2, ENPP2, EPAS1, FADS2, FANCD2, FBXW7, FH, FLT3, FTH1, FTL, FTMT, G6PD, GABARAPL1, GABARAPL2, GABPB1, GCH1, GCLC, GDF15, GLS2, GOT1, GPT2, GPX2, GPX4, HAMP, HAVCR1, HBA1, HELLS, HERPUD1, HIC1, HIF1A, HILPDA, HMGB1, HMOX1, HNF4A, HRAS, HSD17B11, HSF1, HSPA5, HSPB1, IDH1, IFNG, IL33, IL6, IREB2, ISCU, JDP2, JUN, KEAP1, KLHL24, KRAS, LAMP2, LONP1, LPCAT3, LPIN1, LURAP1L, MAFG, MAP1LC3A, MAP3K5, MAPK1, MAPK14, MAPK3, MAPK8, MAPK9, MIOX, MT1G, MT3, MTDH, MTOR, MUC1, MYB, NCF2, NCOA4, NF2, NFE2L2, NFS1, NGB, NNMT, NOS2, NOX1, NOX3, NOX4, NOX5, NQO1, NRAS, OTUB1, OXSR1, PANX1, PCK2, PEBP1, PGD, PHKG2, PIK3CA, PLIN2, PLIN4, PML, PRDX1, PRDX6, PRKAA1, PRKAA2, PROM2, PSAT1, PTGS2, RB1, RELA, RGS4, RIPK1, RPL8, RRM2, SAT1, SCD, SCP2, SELENOS, SESN2, SETD1B, SIRT1, SLC1A4, SLC1A5, SLC2A1, SLC2A12, SLC2A14, SLC2A3, SLC2A6, SLC2A8, SLC38A1, SLC3A2, SLC40A1, SLC7A11, SLC7A5, SNX4, SOCS1, SP1, SQSTM1, SRC, SRXN1, STAT3, STEAP3, STMN1, TF, TFAP2C, TFR2, TFRC, TGFBR1, TLR4, TMBIM4, TNFAIP3, TP53, TP63, TRIB3, TSC22D3, TUBE1, TXNIP, TXNRD1, UBC, ULK1, ULK2, VDAC2, VEGFA, VLDLR, WIPI1, WIPI2, XBP1, YWHAE, YY1AP1, ZEB1, ZFP36, ZFP69B, ZNF419
Column: aging-14-204227-s001.xlsx-Supplementary_Table_1-Supplementary_Table_1_259_ferroptosis-related_genes_obtained_from_the_FerrDb_database
Caption: of 259 FRGs (Driver: 108; marker: 111; suppressor: 69) were extracted from the FerrDb (**Supplementary Table 1**)

Genes (240): ABCC1, ACO1, ACSF2, ACSL3, ACSL4, ACVR1B, AGPAT3, AIFM2, AKR1C1, AKR1C2, AKR1C3, ALB, ALOX12, ALOX12B, ALOX15, ALOX15B, ALOX5, ALOXE3, ANGPTL7, ANO6, ARRDC3, ASNS, ATF3, ATF4, ATG13, ATG16L1, ATG3, ATG4D, ATG5, ATG7, ATM, ATP5MC3, ATP6V1G2, AURKA, BACH1, BAP1, BECN1, BID, BMAL1, BNIP3, BRD4, CA9, CAPG, CARS1, CAV1, CBS, CD44, CDKN1A, CDKN2A, CDO1, CEBPG, CHAC1, CHMP5, CHMP6, CISD1, CISD2, CS, CXCL2, CYBB, DDIT3, DDIT4, DNAJB6, DPP4, DRD4, DRD5, DUOX1, DUOX2, DUSP1, EGFR, EGLN2, EIF2AK4, EIF2S1, ELAVL1, EMC2, ENPP2, EPAS1, FADS2, FANCD2, FBXW7, FH, FLT3, FTH1, FTL, FTMT, G6PD, GABARAPL1, GABARAPL2, GABPB1, GCH1, GCLC, GDF15, GLS2, GOT1, GPT2, GPX2, GPX4, HAMP, HBA1, HELLS, HERPUD1, HIC1, HIF1A, HILPDA, HMGB1, HMOX1, HNF4A, HRAS, HSD17B11, HSF1, HSPA5, HSPB1, IDH1, IFNG, IL33, IL6, IREB2, ISCU, JDP2, JUN, KEAP1, KLHL24, KRAS, LAMP2, LONP1, LPCAT3, LPIN1, LURAP1L, MAFG, MAP1LC3A, MAP3K5, MAPK1, MAPK14, MAPK3, MAPK8, MAPK9, MIOX, MT1G, MT3, MTDH, MTOR, MUC1, MYB, NCF2, NCOA4, NF2, NFE2L2, NFS1, NGB, NNMT, NOS2, NOX1, NOX3, NOX4, NOX5, NQO1, NRAS, OTUB1, OXSR1, PANX1, PCK2, PEBP1, PGD, PHKG2, PIK3CA, PLIN2, PLIN4, PML, PRDX1, PRDX6, PRKAA1, PRKAA2, PROM2, PSAT1, PTGS2, RB1, RELA, RGS4, RIPK1, RPL8, RRM2, SAT1, SCD, SCP2, SELENOS, SESN2, SETD1B, SIRT1, SLC1A4, SLC1A5, SLC2A1, SLC2A12, SLC2A14, SLC2A3, SLC2A6, SLC2A8, SLC38A1, SLC3A2, SLC40A1, SLC7A11, SLC7A5, SNX4, SOCS1, SP1, SQSTM1, SRC, SRXN1, STAT3, STEAP3, STMN1, TAFAZZIN, TF, TFAP2C, TFR2, TFRC, TGFBR1, TLR4, TMBIM4, TNFAIP3, TP53, TP63, TRIB3, TSC22D3, TUBE1, TXNIP, TXNRD1, UBC, ULK1, ULK2, VDAC2, VEGFA, VLDLR, WIPI1, WIPI2, XBP1, YWHAE, YY1AP1, ZEB1, ZFP36, ZFP69B, ZNF419
Column: aging-14-204227-s001.xlsx-Supplementary_Table_1-Unnamed_2
Caption: of 259 FRGs (Driver: 108; marker: 111; suppressor: 69) were extracted from the FerrDb (**Supplementary Table 1**)

Genes (211): ACSF2, ACSL3, ACSL4, ACVR1B, AGPAT3, AIFM2, AKR1C1, AKR1C2, AKR1C3, ALB, ALOX12, ALOX12B, ALOX15, ALOX15B, ALOX5, ANGPTL7, ANO6, ARRDC3, ATF3, ATG13, ATG16L1, ATG3, ATG4D, ATG5, ATG7, ATM, ATP5MC3, ATP6V1G2, AURKA, BACH1, BAP1, BECN1, BID, BMAL1, BRD4, CA9, CAPG, CARS1, CAV1, CBS, CDKN1A, CDKN2A, CDO1, CEBPG, CHAC1, CHMP5, CHMP6, CISD1, CISD2, CS, CXCL2, CYBB, DDIT3, DNAJB6, DPP4, DRD4, DRD5, DUOX1, DUSP1, EGFR, EGLN2, EIF2AK4, EIF2S1, ELAVL1, EMC2, EPAS1, FADS2, FANCD2, FBXW7, FH, FLT3, FTH1, FTL, G6PD, GABARAPL1, GABARAPL2, GABPB1, GCH1, GCLC, GLS2, GOT1, GPX2, GPX4, HAMP, HBA1, HELLS, HERPUD1, HIC1, HILPDA, HMGB1, HMOX1, HNF4A, HRAS, HSD17B11, HSF1, HSPA5, HSPB1, IDH1, IFNG, IL6, IREB2, ISCU, JDP2, JUN, KEAP1, KLHL24, KRAS, LAMP2, LONP1, LPCAT3, LPIN1, MAFG, MAP1LC3A, MAPK1, MAPK14, MAPK3, MAPK8, MIOX, MT1G, MT3, MTDH, MTOR, MUC1, MYB, NCF2, NCOA4, NF2, NFE2L2, NFS1, NGB, NNMT, NOS2, NOX1, NOX3, NOX4, NOX5, NQO1, NRAS, OTUB1, OXSR1, PANX1, PCK2, PEBP1, PGD, PHKG2, PIK3CA, PLIN2, PLIN4, PML, PRDX1, PRDX6, PRKAA1, PRKAA2, PROM2, PSAT1, RB1, RELA, RGS4, RIPK1, RPL8, RRM2, SAT1, SCD, SCP2, SESN2, SETD1B, SIRT1, SLC1A4, SLC1A5, SLC2A1, SLC2A12, SLC2A14, SLC2A8, SLC38A1, SLC3A2, SLC7A5, SNX4, SP1, SQSTM1, SRC, SRXN1, STAT3, STEAP3, STMN1, TF, TFAP2C, TFR2, TFRC, TGFBR1, TLR4, TMBIM4, TNFAIP3, TP53, TP63, TRIB3, TSC22D3, TUBE1, TXNIP, TXNRD1, UBC, ULK1, ULK2, VEGFA, VLDLR, WIPI2, YWHAE, YY1AP1, ZEB1, ZFP36, ZFP69B, ZNF419
Column: aging-14-204227-s001.xlsx-Supplementary_Table_2-Supplementary_Table_2_296_ferroptosis-related_lncRNAs_filtered_by_the_criteria_setting_at_R2_0_3_and_P_0_001
Caption: of 259 FRGs (Driver: 108; marker: 111; suppressor: 69) were extracted from the FerrDb (**Supplementary Table 1**)

Paper: PMC9417219
